Paper: PMC12446528
Gene lists read by software from the paper's tables and supplementary files (Rummagene). Names were converted to human gene symbols, whatever the organism studied; row order is not kept.

Column: mmc1.docx-0-Gene
Genes (9): GAPDH, PDHA1, PDK1, PDK2, PDK3, PDK4, PDP1, PDP2, SLC2A1

Column: mmc3.pdf-6-Unnamed_3
Genes (6): AKT1, FOXO1, PDHA1, PDK1, PDK4, YBX1
